Source: Rummagene, which extracts columns of genes from supplementary tables. Genes are given as human symbols even where the study used another organism, and not in the table's order.

Genes (266): FAM171A2 H4C1 ITGB5 PROCR CD9 VDAC1 TFPI MMP14 ANPEP PODXL CLDN11 DMBX1 ART4 TENM3 SIRPA THBS1 VCAN SLC25A3 CDH11 ADGRF5 SLC3A2 TTN RPL23A SMNDC1 PTPRB HNRNPA2B1 IL2RB CD58 SCAMP1 BGN RPN1 CLEC1A RPL10 CD93 NID1 MCAM ICAM2 SRPX2 NPM1 CD34 MET GPC1 VWF CAVIN1 HSPA5 PPIB COL4A1 ECH1 ADAM23 TEK ATP5F1B HNRNPU SLC25A5 MMRN2 PTPRF LAMB2 SCN11A PTK7 ESAM ENTPD1 PTPRG SLC39A10 ADAMTS1 CD63 DNASE1L1 ITGB4 CEMIP2 FLT1 VIM HTRA3 S100A6 HTRA1 PTPRK CCN2 HLA-A COL5A1 HMCN1 FN1 HYOU1 ALCAM TGM2 HAPLN3 AGRN PLAUR KRT18 GGT5 POSTN H1-5 CLU FBLN2 IL6ST PLOD3 POLE3 JAG2 FLRT2 ROBO1 ITGA6 SLCO2A1 TRIM28 DCBLD1 NTN4 CLEC14A CDH5 ITGA3 ADAMTS4 ANXA1 EPHB2 GAPDH PDIA3 ITGB1 SPINK8 DNASE1L3 TGFB1 NONO CLTA COL8A1 PDGFB RECK ATP5F1A ATP5PF FLNA TIE1 RPS9 HYAL2 EMP3 ADAMTSL1 TM4SF1 MMP2 PDIA4 SLC44A1 LAMA4 ITGA5 RPN2 LAMA5 NRP1 SFPQ MFAP2 TGFBI RPL23 F11R TNFRSF10C CAV1 ATP1B3 STEAP3 NT5E MDK DAG1 RPL4 CCN1 B2M ZFYVE27 LAMC1 SERPINH1 ECE1 RRBP1 MYL6 MYH10 INSR KLHL5 FBN1 HSPG2 ITGA2 P4HB ENG CD99 PRSS23 CYB5R3 IGFBP5 TSPO CCT8 ITGAV PDCD1LG2 SERPINE1 ADAM17 CANX PTBP1 LAMB1 TINAGL1 SLC16A3 SLC25A6 LTBP1 ULBP3 ADAMTS18 ACTBL2 ANGPTL4 HSP90B1 CD151 PTPRJ HNRNPK RPL35A LMNA GJA1 EFEMP1 BST1 SULF2 ADGRL4 ADAM9 CDC50A CDH13 BCAM HABP2 KDR TSPAN6 MPZL1 ITGB3 IGFBP7 PCDH1 ITGA9 CD109 CAVIN2 CD274 MALL PVR MYH9 PLAU F13A1 ACTN4 COL4A2 SULF1 MILR1 TXNDC5 SPTBN1 CD55 CD59 LIPG HHIP MMRN1 LOXL2 HSPE1 LTBP2 SRPX ICAM1 HSPD1 PTPRM NRCAM KIRREL1 SLC44A2 PLXND1 S100A10 EPHB4 NIN DYNLL1 NEGR1 HSD17B4 LY75 NRP2 ATP1B1 BSG ATRX PECAM1 S100A11 PXDN PLXNA2 EFNB1 EPHA2 CD81 PIEZO1 S1PR1 THSD4 COL18A1 FAT4 PLVAP FAS CACNA2D1 HLA-B NECTIN2
Column: 158553_1_supp_511750_q8501x.xlsx-180330_shear_48h_24h_IP-Unambiguous_biotin_site_modifications
Caption: Table S2 Flow-induced changes in the cell surface proteome, unambiguous localizations

Genes (151): MMRN2 BMP1 ADAMTS18 SLC3A2 MMP14 PLXNA2 PECAM1 TEK LMNTD2 CCN2 STEAP3 ZCWPW1 ESAM EFNB1 CKAP4 ATP1A1 ITGA3 NID1 ANGPT2 LAMC1 MYH14 IGFBP7 PVR PLVAP FER1L5 ADAM10 JAM3 PDIA3 FLRT2 CCN1 VCAN ICAM2 CAPNS1 HSPD1 HTRA1 ITGA5 SUSD5 BGN PLAUR TBCD CAV1 ITGB1 NRP2 HMCN1 CD46 SULF1 ATP5F1A COL5A2 TNFRSF10B PTK7 CD47 SLC44A2 MDK CLU TMED10 CD55 CAVIN1 ANTXR2 LMNA NTN4 CD93 ANPEP NRP1 BST1 KLRC1 HHIP DAG1 ICAM1 TGFBI LY75 CEMIP2 CD81 RGL1 HSPA5 BCAM ADGRL4 ENG NT5E MVP RPS19 DNASE1L3 PPIB CD59 FLNB PRSS23 PLAU LAMA4 TSPAN15 KLHL5 THBS1 ITGB4 ALCAM HSP90B1 CD9 ADAMTSL1 LIPG SULF2 TFRC FLT1 CDH5 ITGA6 RECK PTPRB BSG ITGA2 MCAM LAMB1 ADAM9 NRCAM MPZL1 GAPDH RPL27 SERPINE1 MYH9 TGM2 MYH10 ENO1 FBN1 LOXL2 THSD4 ITGAV FN1 POSTN WIPF1 PCDH1 PROCR SPARC VWF ATP5F1B ADAMTS1 TIMP3 CLIP1 ATP1B3 MYH15 MMRN1 ITGB3 CD34 LTBP1 CD109 COL18A1 HSPG2 COL8A1 ENTPD1 FLT4 COL4A1 SPATA18 SLC39A10 VIM COL5A1 ANXA1 CDH13
Column: 158553_1_supp_511751_q8101x.xlsx-Blad1-Ambiguous_biotin_site_modifications
Caption: Table S3. Flow-induced changes in the cell surface proteome, ambiguous localizations

Paper: PMC7338090
